Gene lists read by software from the paper's tables and supplementary files (Rummagene). Names were converted to human gene symbols, whatever the organism studied; row order is not kept.

Genes (13): FOXC2, IL10, IL1B, IL1R2, IL4, IL6, LCP2, NFKB2, NRP2, SYK, TNF, VCAM1, VEGFC
Column: cmar-10-081.nxml--Gene
Caption: and anxiety, covering a total of 17 SNPs and 4 haplotypes from 14 genes34,35,44,47,91–93 (**Table 2**)  Genes and SNPs that have been reported to be significantly associated with morbidity after breast cancer treatmentFOXC2IL1BIL1R2IL4IL6IL10haplotype A8LCP2NFKB2NRP2haplotype F01SYKTCL1A*rs71,59,713rs23,69,049rs1,18,49,538TNFArs17,99,964rs30,93,662VCAM1VEGFC

Paper: PMC5772395
